Source: Rummagene, which extracts columns of genes from supplementary tables. Genes are given as human symbols even where the study used another organism, and not in the table's order.

Genes (8): TWIST1, POU4F2, ONECUT2, VIM, OTX1, H3C12, NKX2-4, SOX1
Column: 13148_2025_Article_1964.nxml-Table_2-Gene

Genes (7): OTX1, TWIST1, POU4F2, SOX1, NKX2-4, ONECUT2, VIM
Column: 13148_2025_Article_1964.nxml-Table_3-Gene

Genes (16): NPY, H3C12, NKX6-2, VIPR2, TBXT, TMEM106A, SORCS3, C14orf39, PHOX2A, RPL39L, NKX2-4, IRF4, CPXM1, SALL3, ZNF671, GDF7
Column: 13148_2025_1964_MOESM1_ESM.xlsx-Supplementary_Table_ST1-Supplementary_Table_ST1_Candidate_genes_and_genomic_regions_based_on_screening_DiseaseMeth2_0

Genes (9): TWIST1, ONECUT2, SOX1, H3C12, ACTB, VIM, NKX2-4, POU4F2, OTX1
Column: 13148_2025_1964_MOESM1_ESM.xlsx-Supplementary_Table_ST2-Supplementary_Table_ST2_Primer_sequences_and_amplicon_information_for_the_qMSP_assay_used_in_this_study

Paper: PMC12717719
